Paper: PMC7664117
Gene lists read by software from the paper's tables and supplementary files (Rummagene). Names were converted to human gene symbols, whatever the organism studied; row order is not kept.

Column: 162279_1_supp_576176_qnjfdq.xlsx-Sheet1-Unnamed_2
Caption: Supplementary table s5
Genes (401): AARS1, ABCC1, ABCE1, ACAT1, ACIN1, ACLY, ACO1, ACSL3, ACTB, ACTN4, ACTR1A, ACTR2, ACTR3, ADAM10, ADH5, AHCY, AHSA1, AIMP2, AKR1C1, AKR1C3, ALDH1A1, ALDH3A1, ALDH3A2, ALDOA, ANXA1, AP2A1, AP2B1, APEX1, ARCN1, ARPC2, ATIC, ATP1A1, ATP2A2, ATP2B1, ATP6V1B2, ATP6V1C1, BAZ1B, BSG, BUD31, CAD, CAND1, CANX, CAP1, CAPN2, CAPZB, CAST, CBX3, CCAR2, CCN1, CCT3, CCT4, CCT5, CCT7, CCT8, CD44, CD59, CD81, CDC123, CFL1, CFL2, CHORDC1, CLIC1, CLIC4, CLTC, CNBP, CNOT12, COMT, COPA, COPB2, CORO1C, CPNE3, CSDE1, CTPS1, CTSL, CYC1, DARS2, DAZAP1, DDB1, DDX1, DDX17, DDX18, DDX21, DDX27, DDX39B, DDX3X, DHX9, DKC1, DLD, DNAJB1, DNM1, DPYSL2, DSTN, DYNC1H1, EEF2, EFHD2, EFTUD2, EGFR, EIF3B, EIF3D, EIF3I, EIF3M, EIF4G1, EIF5, EIF6, EML4, EMP3, ENO1, EPHA2, EPRS1, ERGIC1, ERO1A, ERP44, ESYT1, ETFA, ETFB, EWSR1, FABP5, FARSB, FASN, FKBP2, FLNA, FLNB, FSCN1, FXR1, G6PD, GAPDH, GART, GCLC, GCLM, GCN1, GEMIN5, GLOD4, GMPS, GNAI3, GNB2, GNL3, GNPNAT1, GOT2, GRWD1, GSR, HARS1, HDGF, HGS, HINT1, HMOX2, HNRNPA2B1, HNRNPA3, HNRNPH1, HNRNPK, HNRNPL, HNRNPR, HNRNPU, HNRNPUL1, HSP90AA1, HSP90AB1, HSPA4, HSPA8, HSPD1, HSPH1, HUWE1, IARS1, IARS2, IDH1, IDH3A, IGF2R, IMPDH2, INF2, IPO7, IQGAP1, ITGA3, ITGAV, ITGB1, ITGB5, JUP, KIF5B, KPNA2, KYNU, LARS1, LDHA, LGALS1, LRPPRC, LSM14A, LTA4H, M6PR, MANF, MAP1B, MAP7D1, MATR3, MBOAT7, MCM3, MCM4, MCM5, MCM6, MCMBP, MDH1, MDH2, METAP2, MIF, MRPL11, MRTO4, MTHFD1, MYADM, MYBBP1A, MYH9, MYL6, MYO1B, MYO1C, MYOF, NAA15, NAMPT, NAPA, NAT10, NDUFV1, NDUFV2, NIT2, NLN, NOP2, NOP58, NPC2, NSUN2, NUDCD1, NUDT5, NUP155, NUTF2, PA2G4, PAK4, PALLD, PARK7, PCBP1, PCYOX1, PDCD11, PDCD6IP, PDLIM1, PEPD, PFAS, PFKP, PFN1, PFN2, PGD, PGK1, PGM1, PGRMC2, PHAX, PHF6, PHGDH, PITPNB, PKM, PLEC, PLS3, POLA2, POLR1E, PPA1, PPIA, PPIF, PPME1, PPP1CA, PRDX1, PRDX3, PRDX5, PRDX6, PRKCSH, PRKDC, PRMT1, PRMT3, PRNP, PROCR, PRPF19, PRPF8, PRPS1, PSAT1, PSMA6, PSMB2, PSMC1, PSMC6, PSMD13, PSMD2, PSMD4, PSMD6, PSMD8, PSMD9, PTBP1, PTGES3, PTGR1, PTPN11, PWP1, RAB18, RACK1, RANBP2, RANGAP1, RARS1, RBM14, RBM39, RCC2, RHOA, RNH1, RNPEP, RO60, RPAP3, RPL10A, RPL11, RPL12, RPL18, RPL18A, RPL24, RPL27A, RPL3, RPL30, RPL4, RPL5, RPL9, RPS11, RPS12, RPS15A, RPS17, RPS2, RPS21, RPS29, RPS3A, RPS4X, RPS8, RRM1, RRP1B, RRP9, RRS1, RSL1D1, S100A16, SAE1, SCARB2, SEC13, SEC23IP, SERBP1, SF3B1, SF3B3, SFN, SHMT2, SLC25A6, SLC3A2, SMC1A, SNRPD3, SNU13, SOD1, SPR, SPTBN1, SQSTM1, SRP72, SRSF1, SSRP1, STAT3, STIP1, STRAP, SUPT16H, SUPT5H, SUPT6H, SYNCRIP, TBC1D15, TBL2, TCP1, TFPI2, TGFBI, TGM2, THOC3, THOP1, TLN1, TM9SF3, TMPO, TNPO1, TOP1, TOP2A, TPI1, TPM2, TRIM16, TSFM, TSLIG3B, TSPAN6, TUBA1B, TUBA1C, TUBB3, TXN, TXNDC17, TXNDC5, TXNRD1, UBA1, UBE2L3, UCHL1, UGDH, UQCRC1, USP39, VASP, VCL, VCP, VDAC1, VDAC2, VDAC3, VPS35, WDR1, WDR43, XPO1, XRCC5, YWHAQ, ZC3HAV1, ZNF326

Column: 162279_1_supp_576179_qyjfdq.xlsx-Sheet1-Unnamed_3
Caption: Supplementary table s14
Genes (59): AATF, ACAT1, ACTR3, AGFG2, AK2, AKR1B10, AKR1C1, AKR1C3, ALDH1A3, ANKRD28, ANXA10, ATAD2, BAZ1B, CAPN1, CEP85L, CNTN1, COL2A1, COX5B, DCTN3, DHFR, DLD, EIF4ENIF1, ETNK1, EXOSC7, FBL, G6PD, GAR1, GMDS, HOXA11, KIF21B, KIF3B, MEAF6, MKI67, NANP, NDUFS4, NOP56, NOP58, NPEPPS, NTMT1, PGD, PUM3, PWP2, QSOX1, RBM19, RBMXL1, REXO4, RGN, RGS4, RPGRIP1L, SH3GLB1, SNU13, SPTLC2, SRFBP1, TMEM120B, UBXN6, UTP4, VPS35, WDR36, ZNF852

Column: 162279_1_supp_576181_qbjfdq.xlsx-Sheet3-Unnamed_2
Caption: Supplementary table s16
Genes (89): ACAP2, ACTR6, AMPD2, ASCC2, ASPSCR1, ATL2, ATXN3, BMS1, BRD4, BUB1, CAMK2D, CDC123, CHLSN, CPSF1, CTNNB1, DCTN2, DHX32, DNAJB4, DTYMK, DUS1L, DYNC1I2, EDRF1, EEF1AKMT1, EEF1B2, EIF6, EPN1, EPS15L1, FAAH, GTPBP4, HDAC2, HMGCS2, HNRNPA3, HPRT1, HSPE1-MOB4, INPP1, INTS4, KIF23, KIF5B, KLHDC3, LRRC8C, MACROH2A1, MAP1S, MKLN1, MPST, MRPS11, MTMR6, MTREX, MVB12A, MVD, NEU1, NIP7, NME3, NT5C3A, OLA1, PANK2, PEAK1, PEX14, PITPNA, PMVK, PNPLA2, POLR3B, PRIM2, PSMD7, PTGR3, PWP1, RANBP1, RASA1, RBM25, RBMS2, RNASEH2C, RPL3, RSRC2, SARS2, SERPINB5, SHC1, SMC5, SMU1, SNX16, SRP72, STAMBPL1, STRBP, SUGP2, SYNJ2, THYN1, TMLHE, UTP15, WASHC4, WDR7, ZFYVE27

Column: 162279_1_supp_576174_qfjfdq.xlsx-Sheet1-Unnamed_1
Caption: Supplementary table s2
Genes (58): ACACA, ACOX1, ACSL3, ASNS, BOP1, BZW2, CALCOCO2, CISD3, COA6, CYP24A1, DDX21, EIF4G2, EPRS1, FASN, FN1, GAR1, HABP2, HMGA1, HNRNPU, IGSF8, JUNB, LAMC1, LMCD1, MRPL24, NCOA4, NES, NFKB2, NUCB1, NUDC, PDHA1, PITPNA, PRIM1, PSMB7, PTMS, PUM3, RABEP1, RBM12B, RBM33, RHOA, RPS27, SH2D4A, SLC44A1, STXBP5, SUGT1, SUMO3, TAF6, TARS1, TAX1BP1, TESC, TGM2, THADA, TRMT10C, TUBB3, TXNDC5, VCAN, WASF2, ZC2HC1A, ZYX

Column: 162279_1_supp_576177_q4jfdq.xlsx-Sheet2-Unnamed_4
Caption: Supplementary table s12
Genes (847): AAMP, AARS1, ABCC1, ABCE1, ABCF1, ABCF2, ABI1, ACADVL, ACLY, ACO1, ACOT7, ACOT9, ACP1, ACSL3, ACTB, ACTN1, ACTN4, ACTR2, ACTR3, ADAM10, ADAR, ADH5, ADI1, ADPGK, ADRM1, ADSS2, AGFG1, AGPS, AHCY, AHNAK, AHSA1, AIFM1, AIMP1, AIMP2, AK2, AKAP7, AKR1B1, AKR1B10, AKR1C3, ALDH1A1, ALDH2, ALDH3A1, ALDH3A2, ALDH7A1, ALDH9A1, ALDOA, ANKFY1, ANP32A, ANP32B, ANP32E, ANXA1, ANXA11, ANXA3, ANXA4, ANXA5, ANXA7, AP1G1, AP2A1, AP2A2, AP3D1, APEX1, ARCN1, ARF4, ARF5, ARFGAP1, ARL3, ARL6IP1, ARPC1B, ARPC2, ATAD1, ATIC, ATL3, ATP13A1, ATP1A1, ATP2A2, ATP5F1A, ATP5MF, ATP6V0A1, ATP6V1C1, BAZ1B, BCAT2, BLMH, BLVRB, BOP1, BRIX1, BUB3, BUD31, CACYBP, CAD, CAND1, CANX, CAP1, CAPN1, CAPN2, CAPNS1, CAPZA1, CAPZA2, CAPZB, CARS1, CAST, CBR1, CBX1, CBX3, CBX5, CCAR2, CCT2, CCT3, CCT4, CCT5, CCT6A, CCT7, CCT8, CD44, CD59, CD81, CDC123, CDC42, CELF1, CFL1, CFL2, CHCHD2, CHLSN, CHMP5, CHORDC1, CIAO1, CIAPIN1, CKAP5, CLIC1, CLIC4, CLTA, CLTC, CLUH, CNBP, CNDP2, CNN2, CNOT12, COMT, COPA, COPB1, COPB2, COPE, COPG1, CORO1B, CORO1C, COTL1, COXFA4, CPNE3, CPT1A, CRIP2, CS, CSDE1, CSE1L, CSRP1, CTNNA1, CTPS1, CTSB, CTSL, CUL2, CYB5R1, CYC1, CYRIB, DARS1, DAZAP1, DCTN4, DDB1, DDX1, DDX17, DDX18, DDX19A, DDX21, DDX39A, DDX39B, DDX3X, DDX42, DDX5, DDX6, DENR, DHCR7, DHX15, DHX36, DHX9, DKC1, DLD, DNAJA1, DNAJA2, DNAJB1, DNAJB4, DNAJC7, DNM1L, DNMT1, DPF2, DPP3, DPYSL2, DPYSL3, DSTN, DTYMK, DUT, DYNC1H1, ECH1, ECI2, EEF1A2, EEF1G, EEF2, EFHD2, EFTUD2, EGFR, EIF1AX, EIF1AY, EIF2S1, EIF2S3, EIF3A, EIF3B, EIF3D, EIF3E, EIF3G, EIF3H, EIF3I, EIF3K, EIF3L, EIF3M, EIF4A3, EIF4E, EIF4G1, EIF4G2, EIF4H, EIF5, EIF6, ELAC2, ELAVL1, ELOB, ELOC, ELOVL5, EML4, EMP3, ENO1, ENO2, EPHA2, EPHX1, EPRS1, EPS8L2, ERGIC1, ERP44, ESD, ESYT1, ETF1, ETFB, ETHE1, EWSR1, EXOSC4, EXOSC8, EZR, FABP5, FAF2, FAH, FAHD1, FAM120A, FARSA, FARSB, FASN, FBL, FDFT1, FDXR, FERMT2, FH, FHL1, FHL2, FIS1, FKBP1A, FKBP2, FKBP3, FKBP4, FLII, FLNA, FLNB, FNTA, FSCN1, FUBP1, FUS, FXR1, FXR2, G3BP2, G6PD, GAPDH, GART, GCLC, GCLM, GCN1, GDI2, GEMIN5, GFM1, GLOD4, GLS, GMPR2, GMPS, GNB2, GNL3, GNPNAT1, GOPC, GOT2, GPI, GRB2, GRWD1, GSK3A, GSPT1, GSR, GSS, GSTO1, GSTP1, GTPBP4, HADHA, HARS1, HDAC1, HDAC2, HDGF, HGS, HINT1, HKDC1, HMGB1, HMGCS1, HMOX2, HNRNPA0, HNRNPA2B1, HNRNPA3, HNRNPD, HNRNPF, HNRNPH1, HNRNPH2, HNRNPK, HNRNPL, HNRNPM, HNRNPR, HNRNPU, HNRNPUL1, HPGD, HRAS, HSD17B10, HSD17B12, HSP90AA1, HSP90AB1, HSP90B1, HSPA14, HSPA2, HSPA4, HSPA8, HSPBP1, HSPD1, HSPH1, HYOU1, IARS1, IARS2, IDE, IDH1, IDH3A, IFT27, IGF2BP1, IGF2BP3, IL18, ILF3, ILK, IMPDH2, INF2, IPO4, IPO5, IPO7, IQGAP1, IST1, ITGA3, ITGAV, ITGB1, ITGB5, ITPA, KARS1, KIF23, KIF5B, KNOP1, KPNA1, KPNA2, KPNA6, KPNB1, KRT81, KYNU, LACTB2, LAP3, LARS1, LAS1L, LDHB, LGALS1, LIN7C, LMNA, LMNB1, LRPPRC, LRRC47, LRRC59, LRRFIP1, LSM14A, LTA4H, M6PR, MACROH2A1, MAD2L1, MAP1B, MAP2K3, MAP7D1, MAPK15, MAPKAPK5, MAPRE1, MAT2A, MBOAT7, MCCC2, MCM2, MCM3, MCM4, MCM5, MCM6, MCMBP, MCTS1, MDH1, MDH2, ME1, MEMO1, METAP2, MGST1, MIF, MRPL11, MRPL21, MRPL32, MRPL47, MRPL9, MRPS9, MRTO4, MSH6, MTCH2, MTHFD1, MTX2, MVP, MYADM, MYBBP1A, MYH9, MYL6, MYO1B, MYO1C, MYOF, NAA15, NAA50, NAGK, NAMPT, NAPA, NARS1, NASP, NAT10, NAXE, NCAPD2, NCAPG, NCKAP1, NDUFA10, NDUFV1, NHLRC2, NIFK, NIP7, NIPSNAP2, NIT2, NLN, NMD3, NNMT, NOC2L, NONO, NOP2, NOP56, NOP58, NPC2, NPLOC4, NRDC, NSA2, NSF, NSUN2, NSUN5, NT5C2, NTMT1, NUBP2, NUDCD1, NUDT5, NUMA1, NUP155, NUP160, NUP85, NUP88, NUP93, NUP98, NUTF2, OAT, OCIAD1, OGFR, OGT, OLA1, OSTC, OTUB1, OVCA2, PA2G4, PACSIN2, PAFAH1B1, PAICS, PAIP1, PAK4, PALLD, PARK7, PARP1, PBK, PCBP1, PCBP2, PCNA, PCYOX1, PDCD2L, PDCD6IP, PDHA1, PDLIM1, PDLIM7, PDXK, PEBP1, PELP1, PEPD, PES1, PFAS, PFKP, PFN1, PGAM1, PGD, PGK1, PGLS, PGM1, PGP, PHAX, PHB1, PHF5A, PHF6, PHGDH, PITPNB, PKM, PLEC, PLK1, PLS3, PMPCA, PNO1, PNP, POLD1, POR, PPA1, PPIA, PPIB, PPIF, PPM1G, PPME1, PPP1CB, PPP2CA, PPP2R1A, PPP2R5C, PPP2R5E, PPP5C, PRC1, PRDX1, PRDX3, PRDX5, PRDX6, PREP, PRKCSH, PRKDC, PRMT1, PRMT3, PRNP, PROCR, PRP4K, PRPF19, PRPF8, PRPS1, PSAT1, PSMA1, PSMA4, PSMA5, PSMA6, PSMA7, PSMB1, PSMB2, PSMC1, PSMC2, PSMC3, PSMC4, PSMC5, PSMC6, PSMD1, PSMD10, PSMD11, PSMD12, PSMD13, PSMD2, PSMD4, PSMD5, PSMD6, PSMD8, PSMD9, PSME1, PSME2, PSME3, PTBP1, PTBP3, PTGES3, PTGR1, PTPN11, PUM3, PWP1, PYGB, RAB18, RAB21, RAB7A, RACK1, RAD21, RAE1, RAN, RANBP1, RANBP2, RANGAP1, RARS1, RBM14, RBM25, RBM39, RBM42, RCC1, RCC2, RECQL, REEP5, RFC4, RHOA, RNH1, RNPEP, RO60, RPA1, RPA3, RPAP3, RPL10, RPL10A, RPL11, RPL12, RPL13A, RPL14, RPL18, RPL18A, RPL23, RPL24, RPL27A, RPL28, RPL3, RPL30, RPL32, RPL36, RPL4, RPL5, RPL7A, RPL8, RPL9, RPN1, RPS11, RPS12, RPS17, RPS2, RPS21, RPS27A, RPS29, RPS3, RPS3A, RPS4X, RPS5, RPS6, RPS8, RPSA, RRM1, RRP12, RRP1B, RRP9, RRS1, RSL1D1, RTCB, RTN4, RTRAF, RUVBL1, RUVBL2, S100A16, SAE1, SAFB, SAMM50, SARS2, SART3, SBDS, SCARB2, SCFD1, SCRN1, SDCBP, SDHA, SEC13, SEC23A, SEC23IP, SEC62, SERBP1, SF1, SF3A3, SF3B1, SF3B3, SFN, SFPQ, SGTA, SH3KBP1, SHMT1, SHMT2, SKP1, SLC25A1, SLC25A12, SLC25A24, SLC25A5, SLC3A2, SMC1A, SMS, SNAP23, SND1, SNRNP200, SNRPD2, SNRPD3, SNRPF, SNU13, SNX5, SOD1, SORD, SPATS2L, SPR, SPTAN1, SPTBN1, SQSTM1, SRI, SRM, SRP68, SRP9, SRPRB, SRRM1, SRRT, SRSF1, SRSF3, SRSF6, SRSF9, SSB, SSRP1, STAT3, STIP1, STRAP, SUCLG1, SUPT16H, SUPT5H, SURF4, SYNCRIP, TACO1, TAF15, TALDO1, TARS1, TBCB, TBL2, TCEA1, TCP1, TGFBI, TGM2, THOC3, THOP1, TIPRL, TKT, TLN1, TM9SF3, TMEM106B, TMPO, TMX1, TNPO1, TNS3, TOMM40, TOMM70, TOP1, TOP2A, TP53I3, TPI1, TRA2A, TRA2B, TRIM16, TRIM47, TRIP13, TRMT10C, TRMT112, TSFM, TSLIG3A, TSLIG3B, TSPAN14, TSPAN6, TST, TUBA1C, TUBA4A, TUBB3, TUBB8, TUFM, TXN, TXNDC17, TXNDC5, TXNRD1, U2AF2, UBA1, UBA2, UBA3, UBE2L3, UBE2M, UBE2N, UBE2Z, UBR4, UCHL1, UGDH, UPP1, UQCRC1, USP14, USP3, USP39, USP7, VASP, VAT1, VCL, VCP, VDAC1, VDAC2, VDAC3, VKORC1L1, VPS35, WARS1, WDR1, WDR43, WDR77, WDR82, WRAP53, XPO1, XPO5, XPO7, XRCC5, YWHAE, YWHAQ, YWHAZ, ZC3H15, ZC3HAV1, ZNF326, ZNF428, ZRANB2, ZYX

Column: 162279_1_supp_576175_qgjfn6.xlsx-Sheet1-Unnamed_2
Caption: Supplementary table s4
Genes (332): AARS1, ABCC1, ABCE1, ACIN1, ACLY, ACO1, ACSL3, ACTB, ACTN4, ACTR1A, ACTR2, ACTR3, ADAM10, ADH5, AHCY, AHSA1, AKR1C1, AKR1C3, ALDH1A1, ALDH3A1, ALDH3A2, ALDOA, ANXA1, AP2A1, AP2B1, APEX1, ARPC2, ATIC, ATP1A1, ATP2A2, ATP6V1C1, BAZ1B, BUD31, CAD, CAND1, CANX, CAP1, CAPN2, CAPZB, CAST, CCAR2, CCT3, CCT4, CCT5, CCT7, CCT8, CD44, CD81, CFL1, CHORDC1, CLIC1, CLIC4, CLTC, CNBP, CNOT12, COMT, COPA, COPB2, CORO1C, CPNE3, CSDE1, CTPS1, CTSL, DARS2, DAZAP1, DDB1, DDX1, DDX17, DDX18, DDX21, DDX27, DDX39B, DDX3X, DHX9, DKC1, DLD, DNAJB1, DPYSL2, DSTN, DYNC1H1, EEF2, EFTUD2, EGFR, EIF3B, EIF3D, EIF3I, EIF3M, EIF5, EML4, EMP3, ENO1, EPHA2, EPRS1, ERGIC1, ERO1A, ERP44, ESYT1, ETFA, EWSR1, FABP5, FASN, FKBP2, FLNA, FLNB, FSCN1, FXR1, G6PD, GAPDH, GART, GCLC, GCLM, GCN1, GEMIN5, GLOD4, GMPS, GNAI3, GNL3, GNPNAT1, GOT2, GRWD1, GSR, HARS1, HDGF, HGS, HMOX2, HNRNPA2B1, HNRNPA3, HNRNPH1, HNRNPK, HNRNPL, HNRNPR, HNRNPUL1, HSP90AA1, HSP90AB1, HSPA4, HSPA8, HSPD1, HSPH1, HUWE1, IARS2, IDH1, IDH3A, IGF2R, IPO7, IQGAP1, ITGA3, ITGAV, ITGB1, ITGB5, JUP, KIF5B, KYNU, LARS1, LDHA, LGALS1, LRPPRC, LSM14A, LTA4H, MAP1B, MATR3, MBOAT7, MCM3, MCM4, MCM5, MCM6, MCMBP, MDH2, MIF, MTHFD1, MYADM, MYH9, MYL6, MYO1B, MYO1C, MYOF, NAA15, NAMPT, NAPA, NAT10, NDUFV2, NIT2, NOP2, NOP58, NPC2, NSUN2, NUDCD1, NUP155, PARK7, PCBP1, PCYOX1, PDCD11, PDCD6IP, PDLIM1, PEPD, PFAS, PFKP, PFN2, PGD, PGK1, PGM1, PGRMC2, PHAX, PHF6, PHGDH, PITPNB, PKM, PLEC, PLS3, POLA2, PPA1, PPIA, PPIF, PPME1, PPP1CA, PRDX1, PRDX3, PRDX5, PRDX6, PRKCSH, PRKDC, PRMT1, PRMT3, PRNP, PROCR, PRPF19, PRPF8, PRPS1, PSAT1, PSMA6, PSMC6, PSMD13, PSMD2, PTBP1, PTGES3, PTGR1, RACK1, RANBP2, RANGAP1, RARS1, RBM14, RBM39, RCC2, RHOA, RNH1, RNPEP, RO60, RPAP3, RPL12, RPL18, RPL18A, RPL24, RPL27A, RPL3, RPL30, RPL4, RPL9, RPS11, RPS12, RPS15A, RPS17, RPS2, RPS21, RPS29, RPS3A, RPS4X, RPS8, RRM1, RRP1B, RRS1, RSL1D1, S100A16, SCARB2, SEC13, SERBP1, SF3B1, SF3B3, SHMT2, SLC25A6, SLC3A2, SMC1A, SNRPD3, SPR, SPTBN1, SQSTM1, SRSF1, SSRP1, STAT3, STIP1, SUPT16H, TCP1, TFPI2, TGM2, THOC3, THOP1, TLN1, TM9SF3, TMPO, TNPO1, TOP1, TOP2A, TPI1, TPM2, TRIM16, TSFM, TSLIG3B, TUBA1B, TUBA1C, TUBB3, TXN, TXNDC17, TXNDC5, TXNRD1, UBA1, UBE2L3, UCHL1, UGDH, UQCRC1, USP39, VASP, VCL, VCP, VDAC1, VDAC2, VDAC3, VPS35, WDR1, WDR43, XPO1, XRCC5, YWHAQ, ZC3HAV1, ZNF326

Column: zjw1790.nxml--Gene_names
Caption: many key peptides displayed opposite oxidation profiles in cells grown in DDW and DEW. **Table II**  Changes in oxidation states of cysteines in peptides of identified proteins and their role in cellular redox processesSOD1DLDTXNPRDX3TXNDC5PRDX1GCLC
Genes (48): ACSL3, ACTN4, ALDH3A2, BAZ1B, CANX, CCT3, CHCHD2, DDX21, DDX27, DLD, DNAJB1, EIF3M, FSCN1, FXR1, GCLC, GNB2, GOT2, LARS1, MBOAT7, MRPL11, MYL6, PEPD, PFN1, PFN2, PITPNB, POLA2, PRDX1, PRDX3, PRDX5, PRMT3, PRNP, PSAT1, PSMD9, RPL10A, RPL24, RPLP0, SEC23IP, SERBP1, SLC3A2, SOD1, SPTBN1, SYNCRIP, TFPI2, TGM2, TPM2, TXN, TXNDC5, VASP

Column: zjw1790.nxml--Gene_Names
Genes (7): DLD, GCLC, PRDX1, PRDX3, SOD1, TXN, TXNDC5
